Paper: PMC5464586
Source: Rummagene, which extracts columns of genes from supplementary tables. Genes are given as human symbols even where the study used another organism, and not in the table's order.

Column: pone.0178705.s009.docx-0-Unnamed_0
Caption: prediagnostic cytokine changes. (For additional references on circulating cytokines in glioma patients see the **S6 Table**)  Previous studies of case-control cytokine levels in Figs 2 and 3 afterglioma diagnosis.(DOCX)  Click here for additional data file
Genes (7): EGF IL10 IL1B IL6 MIF TGFB1 VEGFA
